Paper: PMC3322123
Gene lists read by software from the paper's tables and supplementary files (Rummagene). Names were converted to human gene symbols, whatever the organism studied; row order is not kept.

Column: pone.0033162.pdf-3-Unnamed_0
Genes (6): SLC19A1 SHMT1 TCN2 AHCY ACE CBS
